Paper: PMC3084268
Gene lists read by software from the paper's tables and supplementary files (Rummagene). Names were converted to human gene symbols, whatever the organism studied; row order is not kept.

Column: pone.0019169.s006.xls-SILAC-PY-Unnamed_0
Caption: cells, respectively. Very few, if any, MLN518 sensitive sites were observed in K562 cells (**Table S3**)  Phosphotyrosine SILAC data of MV(4,11), Molm 14, SEM, and K562 cell lines, and phosphoserine (PXSP) and phosphothreonine (PXTP) SILAC data of MV(4,11), SEM, and K562 cell lines, treated with FLT3 inhibitor (MLN518). ‘Y*’ ‘s’, and ‘t’ in peptide indicates phosphorylated tyrosine, serine, or threonine residue, respectively. ‘§’ indicates known phosphorylation. Results from duplicate run were combined.(XLS)  Click here for additional data file
Genes (253): NONO DOCK8 WARS1 STAT5A PIK3R1 CAVIN1 LASP1 DHX15 ITGB5 BCS1L ARHGAP35 AKAP8 RBM14 PKM CCDC183 RPLP0 STAM2 BYSL PTDSS1 PTBP3 PIK3CB PSMA2 G6PD CILK1 CD19 HNRNPUL2 ARRB2 FYB1 FERMT3 SSBP1 RPS24 MYO1G GDI2 SF3A1 PLEK CRMP1 DVL2 RPS10 PRPF8 EPB41 ATP1A1 CLTC SERBP1 H2BC21 FLNB ITGB1 PCM1 NCKAP5L PREP PRKCD EPRS1 EIF3D CAT THEMIS2 PGK2 CYB5R3 POP7 PTTG1IP RNPEP ROBO1 LILRB4 DDX1 CUL4B ARAP3 TAF9 EIF3M CHERP FAF2 MPZL1 NSFL1C PEBP1 CSK MMP14 MAPK7 PDE4DIP SIRPA SEC16A PTPN6 ADD2 PIEZO1 RBM3 MTMR10 EML4 AHNAK TRA2B NCK1 EIF3J PLCG2 GPR65 TES EPB41L3 MST1 LAT2 TRIM59 AHCY PTPRE CDK2 RPL4 MARCHF7 TNRC6B ANKRD13A LDHB CSF1R SCIMP HMGB1 MEMO1 HNRNPUL1 LGALS9 GPRC5C ZC3HAV1 RIPK2 LIMD2 NTF3 ANP32E RPS3 ANXA6 DNMT1 PLIN3 HSPH1 UBAP2 WAS DLG3 SIPA1L1 DPYSL3 TXNRD1 MOSPD2 SIPA1L2 MCEMP1 PLEKHA5 SLC38A2 DYRK3 PLPBP LDHA PHLDB2 ANXA2 CDK5 SF3A3 ERI1 PIK3R2 LDLR GIT1 KIRREL1 PGK1 SIT1 RPL3 CCT8 PPP5C ANXA11 ZYX NAA10 CASKIN2 TARS1 HSP90AB1 ENO1 PECAM1 IQGAP1 HDLBP IRS2 BDP1 SGTA RPS13 MAPK9 PIN4 VARS2 SF3B1 ZNF185 TBCB ALDH9A1 PIK3C2B SF3B4 CD2AP DDX3X INPP5D VASP SND1 VIM VPS35 CAPZB DYRK1A ESYT1 MCM6 SHANK1 OSBP TWF2 OTUD4 XAF1 UMPS SMG6 TRIP6 GSTP1 LMO7 TASOR WASL MAPK1 PSMC2 ARAP1 MYO1E HSPE1 PIK3CD PTPRA ARHGAP12 TRIM28 KIF14 LST1 HSP90AA1 MAPK3 LAIR1 CD84 PRMT1 STAT3 KHNYN EPB41L2 C9orf78 RPS27 INPPL1 CASS4 PYGL ATP5PD CKAP2 SNX17 LAPTM5 SRSF1 HIPK3 ARPC3 ARHGAP32 ELP3 PDLIM5 AK2 PRRC2C ATP8B4 RNH1 ITSN2 TJP2 GGA2 SNAP29 APPL2 NDUFAF7 UPF1 TPD52 FLT3 GOLIM4 RPS11 CMPK1 PREB PLD3 DBNL UBA7 CAPNS1 ELMO2 ADD3 CTNND1 PRKCB ARAP2

Column: pone.0019169.s006.xls-SILAC-PXSP-Name
Genes (99): GTF3C2 YJU2B SLC4A1AP RPRD2 AUP1 PALM2AKAP2 OSBPL5 BRD1 HIPK1 TPX2 NCBP3 CHD4 MSANTD3 SRRM2 BIN1 ATAD2 PEX14 STAT1 TRIM11 SP2 INCENP KDM2A PRAM1 SKA3 SIPA1L1 CD2BP2 STMN1 SLC26A6 ZC3H14 FBXO46 NSUN2 DACT3 RANBP9 TASOR2 MACIR VGLL4 DOT1L REV3L TRAPPC8 ANKLE2 ANLN CDYL ZC3H13 SZT2 KNL1 MEF2D FOXO3 WDR47 ZBED4 HYLS1 DARS2 ZMYND8 MSH6 TRAPPC9 SIPA1L3 RFX7 DYNC1LI1 SRGAP2 SQSTM1 SLX4 ACTR8 SEC16A PPP1R3D MARK2 CAMKK2 LRCH4 USP15 CRTC2 HUWE1 SENP3 EHMT2 ACD MAP7D1 MDC1 MRGBP ZEB2 KLHL25 ATXN2L CEP63 C16orf54 USP6NL CCDC86 ARHGAP4 WTAP PLEKHA4 GIGYF2 JADE1 NHSL3 RAB3IL1 PDCD4 MTMR6 RAD51C IARS1 SLCO4A1 TUT4 ARID1A VPS13D PABIR1 MGA

Column: pone.0019169.s006.xls-SILAC-PXTP-Name
Genes (85): ZNF174 RPS3 TRA2B ZNF185 TERF1 KDM3B AUP1 SRRM2 AHNAK KSR1 PHACTR4 CENPF MAP1B ATF7 KDM2B SHKBP1 CIZ1 VASP SLX4 E2F8 BRIP1 CCDC88B MAP2K1 CIAPIN1 SNX16 NELFA ANLN TAF9 RFX7 AMPD2 NBEAL2 MYOZ3 KMT2C TRERF1 DLGAP5 EPC1 NDE1 ERF DYNC1LI1 UBR1 PPP1CB USP15 SEMA6B MYO9B VPS13D HUWE1 ORAI1 P2RY2 MSL3 SAMHD1 KIF20A INPPL1 HMGN5 NAP1L4 LIG1 PLEKHG2 STX7 CDK13 MAP1A INCENP KDM2A SUPT5H WDR62 ZMYM4 NUP107 REV3L FLNA KAT7 CHD4 RRP12 DMAP1 PPP1CA ARHGEF11 ZNF609 STK10 FBXL20 TPX2 TFAP4 MDC1 NES MEX3C E2F7 EZH2 PRC1 SEC16A

Column: pone.0019169.s007.xls-For_Figure_5B-Hugo_Name
Caption: AML cell lines are also present in these FLT3-ITD patients (Figure 5A and 5B, **Table S4**)  List of proteins and their protein types identified in SILAC study of FLT3-ITD cell lines (> = 2 fold) that were also present in three FIT3-ITD primary patients. Both tyrosine phosphorylated and serine/threonine phosphorylated proteins were listed.(XLS)  Click here for additional data file
Genes (48): PTDSS1 ACTB FERMT3 SHC1 MAPK7 ITSN2 MAPK12 ANP32E IRS2 VIM INPPL1 HSP90AA1 MAPK14 LCK HCLS1 MAPK9 ESYT2 HCK TBCB TFRC ARHGAP35 TYROBP LYN PTPN6 PIK3AP1 HGS FLT3 TYK2 MAPK1 FYN MAPK3 HNRNPA1 HNRNPA2B1 ESYT1 HSP90AB1 VASP LAT2 CFL1 G6PD GAB2 ENO1 SF3B4 FGR LCP1 SYK HNRNPA3 STAT5A PTPN11

Column: pone.0019169.s007.xls-For_Figure_5D-Hugo_Name
Genes (69): CIC MAP7D1 ATF7 STK10 HNRNPH1 HUWE1 DOT1L GIGYF2 PLEC BRD1 RRP12 VASP RANBP10 ATXN2L SZT2 LIMA1 HEXIM2 TRAPPC8 SLC26A6 C16orf54 RUNX1 RCSD1 ACTR8 TNS3 SETD1A MDC1 TRAPPC9 KIF18B KDM2A EHMT2 VGLL4 TRERF1 MARK2 MGA KIDINS220 NFKB1 AGAP2 DNM1L LRCH4 AUP1 VPS13D ABL1 NBEAL2 CHAMP1 DYNC1LI1 SETX ERF RUNX3 PEX14 STAT1 CHD4 LMNB2 PRAM1 SLX4 RPS6KB1 LMNB1 MTMR6 MYO9B AHNAK RB1 NCBP3 ARHGAP4 CHD8 DMAP1 ARID3A ZBTB7A RANBP9 SEC16A BCL11A

Column: pone.0019169.s004.xls-pY_phosphopeptides-PhosphoSitePlus_Names
Caption: total of 552 non-redundant phosphorylation sites in 513 proteins from 8 AML cell lines (**Table S1**)  Phosphopeptides identified by LC-MS/MS in AML and B-ALL cell lines, as well as primary AML patients. P1–P3 are FLT3 wild type AML patients, P4–P6 are FLT3-ITD AML patients. ‘Y*’, ‘S*’/, and ‘T*’ in peptide indicates phosphorylated tyrosine, serine, or threonine residue, respectively. Spectra links were provided, as well as other important mass spectrometry parameters (XCorr, Ascore, etc.). False discovery rate (fdr) for each dataset was also listed.(XLS)  Click here for additional data file
Genes (339): FAM111A LAIR1 PRG2 AHCY DDX5 XAF1 MYO1G OTUD4 ACTBL2 SF3B4 ESYT1 PTDSS1 SLC38A2 CC2D1A MAGOH CKAP2 SGTA ZFPL1 SLC12A2 RAVER1 CASKIN2 MRPL58 SKAP2 HSH2D IL6R SF3A3 ARFGAP2 PPP1R16B PLEKHA5 ABCC1 EPRS1 LDLR ZAP70 CFAP298 VIM CDK5 FCMR ASS1 PRPF8 VARS1 HSPD1 PIK3R2 SRSF3 USP6NL C9orf78 SEPTIN9 RBCK1 PTPN6 MS4A6A ARAP1 CD34 PYCARD TBC1D14 IL17RA VPS35 LILRB4 SNAP29 IQGAP1 GSR MCEMP1 DYNC1H1 ELP3 PARP9 RASAL2 ZNF706 RHEX ARHGAP35 THADA MX1 PRPF31 SCARB1 SIPA1L3 VAV1 GOLIM4 YIPF5 DYRK3 TRIM59 TNRC6B TAGLN2 CRIM1 APLP2 TES USP4 TWF2 WDR18 CD19 HSP90AB1 INTS7 FYB1 MPG KIF20A DOCK2 NUP205 CEBPE ANXA6 PIK3C2A ARHGAP32 SARS2 MCM7 SSBP1 MAK16 MND1 PGK2 GLUD1 EML4 ATM DOCK11 WDR70 SNAP23 TBC1D10B HNRNPUL1 NXF1 YES1 PPP1R14B C5orf15 ICAM3 PSTPIP2 EIF3D ARHGAP12 CDK14 ANXA2 ARPC3 TRAP1 ATP5PD GAPT SIPA1L1 SRSF1 KAT6B ROBO1 ANXA11 DNAJC7 TRIP6 BDP1 WWP2 CAPRIN1 LUZP1 CSF1R PREP PIKFYVE PARD3 IFNGR1 TTK GPSM1 STAM PLCG2 MELK RNPEP UBA1 AJUBA POP7 PDLIM2 GDI2 LPXN CAMSAP1 GOLGA3 RBM3 MAPK1 UBASH3B RBMX TTC28 GCSAM PCLAF VASP HSP90B1 LGALS9 TEC HCCS ATP1A1 COX7A2L MYO1E RFFL MPZL1 HIPK3 RNF25 ZDHHC5 ZC3HAV1 INPP5D PTBP3 ANXA1 SLC39A3 MYH9 CDK2 WAS LPP AK2 IL2RG TARS1 RNF114 DENR TBL2 SLC4A7 SRP14 IQGAP2 CSK PIK3C2B FLNB CDK1 CLTC PPP1R18 SIT1 FRYL MYO9B TFG ANKRD13A ARNT G3BP1 ERBB2 FGFR1 MYOF SENP2 SIGLEC5 ANP32E DOCK8 TPD52L2 STX5 UPF1 TUBB ITGB1 ZYX MLC1 RBM17 AGTRAP LRPPRC SLAIN1 ITSN2 PDAP1 FLT3 TANC2 PIK3R1 YBX1 CKAP2L LAMTOR1 SIGLEC12 PSMA2 SRSF9 RPL3 CCDC88A ENO1 PMS2 PTTG1IP LST1 GUK1 UBAP2 TMEM106B CD22 SAPCD2 HBS1L PECAM1 TTC14 RAB9A MPO NOP58 PRKCD TPP2 IRS2 SPTLC2 LAT2 PHB1 VPS29 CHERP TJAP1 RASGRP2 CAT MSN SLC1A4 UMPS PGAM1 ZDHHC18 SLC1A5 DVL2 CD84 CFAP97 ADD2 VCP MEMO1 LIMD2 CBR1 TSG101 RAD18 SNRPD3 MTMR10 ERI1 CD2AP DCXR TPD52 PYM1 TKT MLEC SMG6 RAN CTNNA1 ABHD10 SLU7 CPD STAM2 COQ9 MINK1 EIF2A LIME1 LDHA NAPG AMOTL1 TUBB4B PSD3 MCM2 RPS3 LAPTM5 RPS23 TBCB PPP1R12A CCT8 GADD45GIP1 TUT7 LDHB ACSS1 INPPL1 ELAVL1 PTPRCAP ARAP2 MARCHF7 SCIMP BYSL FAM168B OSBP NEK1 XRN1 DHX9 F11R NIPSNAP1 DOCK4 CD244 PIK3CD ELMO2 PCM1 MAPK3 EPB41L2 HVCN1 ACP1 ADD3

Column: pone.0019169.s004.xls-PXSP_phosphopeptides-PhosphoSitePlus_Names; pone.0019169.s005.xls-PXsP_sites-PhosphoSitePlus_Names
Genes (180): WTAP KHNYN STMN1 TRIM11 CAPN15 AKAP11 L3MBTL2 SACS ACTR8 SP2 RFX7 SYNPO2 UBXN7 CDK5RAP2 SASH3 PARVA DYNC1LI1 MRGBP CCDC6 MSH6 ZNF280D RLF SP140L PPP1R3D STAT1 YJU2B PABIR1 TERF2IP SQSTM1 CEP55 NFATC3 WDR47 ATN1 PCM1 PHF2 BTBD9 INCENP SH3BP1 TPX2 SLX4 CCDC86 ZNF687 NUP188 CRTC1 SRRM2 ANLN NCBP3 ERCC5 ETV3 FBXO42 FCHSD2 CRTC2 EVI5L GTF3C2 THAP4 RFC1 RBM15 IARS1 UBTF JADE1 RGS12 ANKRD11 MLKL PLEKHA6 POLR2A BRF1 TSPOAP1 ZDHHC18 ERF NHSL2 IL6R TANC2 MTMR6 FOXO3 EIF3F SIPA1 BRD8 PEX14 PHKA2 ZBTB48 PPAT UTP3 PPP1R12A MAP7D1 XRCC1 PALM2AKAP2 ATXN2 BLTP3B EMSY PPP1R18 GAS7 ZBED4 TRAPPC9 RANBP9 ZNF219 SZT2 SKI C16orf54 RERE PSD4 TLE4 RPRD2 DDX42 MBOAT7 PDLIM2 VGLL4 MACIR MSANTD3 TUT4 FCHO1 ZC3H13 IRF2BP2 JADE2 UNK RGS14 PLCL2 TTC9 BIN2 PDCD4 NSUN2 ATF7IP TESPA1 GYS1 RASGRP2 CHAMP1 ZNF768 SENP6 PDS5B SLC26A6 KBTBD11 SKA3 SCML2 ARID1A MCM4 PBXIP1 HDAC10 NFATC1 KMT2C NUP88 DOT1L TRAPPC8 ANKLE2 TASOR SCAF11 ACD HMGXB4 UBXN1 EFHD2 TDP1 SLC46A1 BRD1 RAI1 INTS5 TEP1 KMT2A INO80C ZC3H4 SENP3 AUP1 DGKZ CD2BP2 PDE12 MDC1 LRCH4 SLAIN2 SUDS3 FOXO4 ARHGAP4 CNOT2 GRK2 CHD4 PRAM1 SNAPC4 AHDC1 SATB1 RFLNB ZFPL1 SPEN SNCAIP HIVEP1

Column: pone.0019169.s004.xls-PXTP_phosphopeptides-PhosphoSitePlus_Names; pone.0019169.s005.xls-PXtP_sites-PhosphoSitePlus_Names
Genes (124): RRP12 NGLY1 PPP1CA PUM1 TRERF1 UBR1 NBEAL2 ZZEF1 CUX1 EPC1 ZC3H18 SMARCE1 HEXIM2 STIM1 BRIP1 CHD3 CHD9 MSL3 SUPT5H E2F8 HUWE1 SLX4 KDM3B HSPA12B HAUS6 MED1 TPX2 KDM2B MAP2K1 INTS8 DYSF ZNF280D YJU2 RFXANK APBB1IP TRA2B SNX2 MAP1A MEPCE BIRC6 WDR75 RPS3 PPP1CB CDK10 TNRC18 CHD4 YEATS2 NUP35 SETD1A MEX3C EGFR ABHD16A MAP1B MAPKBP1 ARHGAP17 SETD1B RUNX3 SUDS3 TCF19 VASP MVB12B CCDC9 CABIN1 NUP214 STK10 TMEM201 XRCC1 DLG5 ZXDC CIZ1 WRNIP1 RFX7 SZT2 JAZF1 PTBP3 CPNE8 ZNF609 RALGPS2 CCDC88B CIAPIN1 PCIF1 MDC1 NELFA ZFR FLNB SRRM2 LSP1 SAMHD1 AHNAK TPR VSIR EZH2 SPAST MAPKAPK2 SNX16 FBXL20 LIG1 STX7 ZC3H7B EED NACC2 VPS13D DMAP1 MYO9B PRR14 KIF18B INPP5D PAK1 KAT7 SPEN ANKZF1 ORAI1 C2CD5 MPG ERF PBXIP1 USP32 ZMYM4 VCPIP1 AUP1 MIDEAS ZCCHC8 FLNA PHF12

Column: pone.0019169.s005.xls-pY_sites-Unnamed_0
Caption: non-redundant phosphorylation sites in 513 proteins from 8 AML cell lines (Table S1 and **S2**)  Non-redundant phosphopeptides identified by LC-MS/MS in this study presented in a format that is based on individual cell line or AML patient. ‘y’, ‘s’, and ‘t’ in peptide indicates phosphorylated tyrosine, serine, or threonine residue, respectively. Data from duplicate experiments were combined. Tyrosine kinases profile in AML cell lines and patients were summarized as well. ‘§’ indicates known phosphorylation site.(XLS)  Click here for additional data file
Genes (327): TANC2 GPSM1 IFNGR1 NUP205 PGK2 RBM17 STAM2 MINK1 GOLGA3 TPD52L2 CDK5 GCSAM PTDSS1 NEK1 SF3A3 SIPA1L1 APLP2 NIPSNAP1 RHEX CSK CD84 ATP5PD PSMA2 PRPF8 LPP ITGB1 MARCHF7 SF3B4 DOCK2 TSG101 PIK3CD ANXA1 PARD3 RPL3 IL6R EML4 SIT1 CDK14 CRIM1 TMEM106B WDR70 WAS SLC1A4 TFG LST1 YES1 SLC1A5 NXF1 KIF20A HCCS PRPF31 WWP2 ZDHHC5 SENP2 YIPF5 AJUBA DCXR UBASH3B UBA1 ARAP1 PIK3R1 LAMTOR1 PTPN6 ESYT1 DOCK8 TJAP1 CFAP298 HSPD1 SKAP2 FRYL VPS29 PHB1 RNF114 RBM3 EPB41L2 SNRPD3 SAPCD2 IQGAP1 ARAP2 WDR18 OTUD4 VCP PIKFYVE TBC1D10B AMOTL1 G3BP1 ELAVL1 SIGLEC12 ASS1 RAVER1 MAGOH RNPEP MAPK3 ROBO1 C9orf78 MSN TBL2 ARFGAP2 FGFR1 ARNT LILRB4 INTS7 HIPK3 TUBB4B MX1 MYH9 CAMSAP1 TKT CD34 PREP SSBP1 SRP14 PIK3R2 IL17RA TPP2 CKAP2L NOP58 FCMR MAK16 BDP1 MPZL1 C5orf15 PGAM1 AK2 CAPRIN1 TBCB F11R SIPA1L3 LGALS9 ANKRD13A EIF3D VASP POP7 MPG ATM CCDC88A ARHGAP32 LDHB CD244 PTBP3 DOCK11 FLNB ABCC1 GDI2 CSF1R PPP1R16B PRG2 TES BYSL ACSS1 YBX1 TTC28 HVCN1 ANXA2 ARHGAP12 UBAP2 ZYX SLAIN1 IL2RG CC2D1A MYO1G PRKCD ATP1A1 NAPG RFFL CBR1 ICAM3 PECAM1 FAM168B ERBB2 PCM1 FAM111A TAGLN2 SGTA CASKIN2 SLC12A2 TNRC6B PSTPIP2 SCIMP SRSF1 CDK2 STX5 CAT PYM1 RASGRP2 UMPS IRS2 IQGAP2 LAT2 LIMD2 MAPK1 ENO1 MTMR10 RPS3 TPD52 XAF1 GUK1 FYB1 DNAJC7 DYNC1H1 ZDHHC18 PIK3C2A RAN RAD18 ELP3 PMS2 RNF25 ZFPL1 RBMX PLEKHA5 TWF2 VAV1 MRPL58 EPRS1 ANXA11 AHCY HNRNPUL1 STAM DENR SLC4A7 ZC3HAV1 SRSF9 VPS35 TRAP1 THADA TRIP6 PPP1R18 MS4A6A SLU7 TUBB PYCARD RPS23 TEC ADD2 LDLR SEPTIN9 MYO1E OSBP XRN1 PTTG1IP GADD45GIP1 CCT8 LAIR1 VIM INPP5D COX7A2L SMG6 SCARB1 DVL2 TRIM59 ELMO2 SRSF3 UPF1 CD19 LUZP1 ADD3 TBC1D14 TUT7 CKAP2 ANP32E PPP1R14B LPXN GOLIM4 MPO AGTRAP GSR CTNNA1 VARS1 PLCG2 CHERP LAPTM5 MELK LDHA TTK TTC14 DYRK3 SPTLC2 PTPRCAP HSP90AB1 SLC38A2 LIME1 TARS1 SARS2 HSP90B1 PDLIM2 ACP1 ANXA6 PSD3 GAPT GLUD1 MND1 PIK3C2B ZAP70 USP4 USP6NL CFAP97 ABHD10 ARHGAP35 SNAP23 MLC1 SNAP29 HBS1L CEBPE COQ9 ZNF706 RBCK1 INPPL1 PPP1R12A SLC39A3 ARPC3 FLT3 CDK1 MLEC CLTC RASAL2 PARP9 CD2AP ITSN2 LRPPRC MYO9B DDX5 EIF2A MCM7 MEMO1 RAB9A MCEMP1 MYOF

Column: pone.0019169.s005.xls-8_AML_cell_lines_TKs-Hugo_Name
Genes (24): TNK2 TYK2 JAK2 LCK FLT3 FER HCK LYN BTK SYK PTK2B TYRO3 BMX FGR KIT CSF1R AXL FES MERTK PTK2 FYN RET SRC TEC

Column: pone.0019169.s005.xls-6_AML_patients_TKs-Hugo_Name
Genes (14): BTK HCK KIT LYN TNK2 PTK2B LCK FGR FLT3 YES1 FES TYK2 TEC SYK
